Paper: PMC5823538
Gene lists read by software from the paper's tables and supplementary files (Rummagene). Names were converted to human gene symbols, whatever the organism studied; row order is not kept.

Column: v1.xml-Table_1-Receptor
Genes (7): ACKR1, ADAM10, CCR1, CCR2, CCR5, CXCR1, CXCR2
